Paper: PMC12098075
Gene lists read by software from the paper's tables and supplementary files (Rummagene). Names were converted to human gene symbols, whatever the organism studied; row order is not kept.

Column: DataSheet1.docx-0-Abbreviations
Genes (18): PRMT1 KLK3 KLK13 FGG PLG KNG1 CTSK KLK14 F2 C1QTNF9 SAR1B FABP1 APOD ALB A2M ITIH4 APOB ADIPOQ
